Source: Rummagene, which extracts columns of genes from supplementary tables. Genes are given as human symbols even where the study used another organism, and not in the table's order.

Genes (5): ATP5PF, F2, F3, F5, F7
Column: 702_2012_Article_784.nxml--Fractions
Caption: aSyn, NSE, β-trace, albumin and total protein values in CSF are demonstrated in Table **2**  Quantification results including mean levels in seven fractions (F1 lower F7 upper position) for CSF α-synuclein (aSyn), total protein, albumin, neuron specific enolase (NSE) and β-trace proteinF7F6F5F4F3F2F1Rostrocaudal ratio

Paper: PMC3378837
